Paper: PMC11724014
Source: Rummagene, which extracts columns of genes from supplementary tables. Genes are given as human symbols even where the study used another organism, and not in the table's order.

Column: 41525_2024_Article_447.nxml-Table_1-Gene; 41525_2024_447_MOESM1_ESM.pdf-40-Gene_Symbol; 41525_2024_447_MOESM1_ESM.pdf-40-Gene_ID
Genes (49): ADGRD1, ANKAR, ANKRD18A, ATM, BLM, CARMIL2, CCDC14, CCDC88B, CDH23, CDKL3, CPT1B, DLGAP5, ERCC3, FAM216A, FANCM, FBLIM1, GPALPP1, HARS2, IFIT2, IMPDH2, LLGL2, LOXL2, LRRC56, LTBP1, MAP6D1, MIPOL1, MMAA, MRE11, PALB2, PLEKHA4, PRKACG, RAD1, RASSF7, RPA3, SCYL3, SLC12A4, SLC38A8, SORD, SSX3, STARD6, TBXAS1, TTC24, USP50, VSIG1, WRAP53, ZBTB45, ZCCHC4, ZNF418, ZNF616

Column: 41525_2024_447_MOESM1_ESM.pdf-1-Gene
Genes (14): ANKAR, ANKRD18A, ATM, CARMIL2, CCDC14, CCDC88B, CDH23, CDKL3, CPT1B, DLGAP5, FAM216A, FANCM, FBLIM1, GPALPP1

Column: 41525_2024_447_MOESM1_ESM.pdf-2-HARS2
Genes (20): IFIT2, IMPDH2, LLGL2, LOXL2, LRRC56, LTBP1, MAP6D1, MIPOL1, MRE11, RAD1, RASSF7, RPA3, SCYL3, SLC12A4, STARD6, TBXAS1, WRAP53, ZBTB45, ZCCHC4, ZNF418

Column: 41525_2024_447_MOESM1_ESM.pdf-3-Gene_of
Genes (5): ATM, BLM, ERCC3, MRE11, PALB2

Column: 41525_2024_447_MOESM1_ESM.pdf-4-FANCM
Genes (5): CPT1B, MAP6D1, SLC12A4, SORD, ZBTB45

Column: 41525_2024_447_MOESM1_ESM.pdf-5-Unnamed_0
Genes (5): IMPDH2, LOXL2, RPA3, SSX3, ZCCHC4

Column: 41525_2024_447_MOESM1_ESM.pdf-6-GPALPP1
Genes (6): CCDC88B, FBLIM1, IFIT2, LLGL2, STARD6, WRAP53

Column: 41525_2024_447_MOESM1_ESM.pdf-7-MIPOL1
Genes (5): ANKAR, CARMIL2, CCDC14, SLC38A8, TTC24

Column: 41525_2024_447_MOESM1_ESM.pdf-8-Unnamed_0
Genes (6): MMAA, RAD1, RASSF7, SCYL3, USP50, ZNF418

Column: 41525_2024_447_MOESM1_ESM.pdf-9-Unnamed_0
Genes (9): ANKRD18A, CDKL3, FAM216A, HARS2, LRRC56, PRKACG, TBXAS1, VSIG1, ZNF616

Column: 41525_2024_447_MOESM1_ESM.pdf-13-Unnamed_0
Genes (9): ANKAR, ANKRD18A, ATM, CARMIL2, CCDC14, CCDC88B, CDH23, CDKL3, FAM216A

Column: 41525_2024_447_MOESM1_ESM.pdf-13-Samples_with_no_somatic_or_germline_LoF_variants_in_that_gene_see_Supplementary_Data
Genes (11): ANKAR, ANKRD18A, ATM, CARMIL2, CCDC14, CCDC88B, CDH23, CDKL3, CPT1B, DLGAP5, FAM216A

Column: 41525_2024_447_MOESM1_ESM.pdf-23-FANCM
Genes (9): FBLIM1, GPALPP1, HARS2, IMPDH2, LLGL2, LOXL2, LRRC56, LTBP1, MAP6D1

Column: 41525_2024_447_MOESM1_ESM.pdf-28-MIPOL1
Genes (10): MRE11, RAD1, RASSF7, RPA3, SCYL3, SLC12A4, STARD6, TBXAS1, ZBTB45, ZCCHC4

Column: 41525_2024_447_MOESM1_ESM.pdf-28-MIPOL1_1
Genes (11): MRE11, RAD1, RASSF7, RPA3, SCYL3, SLC12A4, STARD6, TBXAS1, WRAP53, ZBTB45, ZCCHC4
